Paper: PMC10248245
Source: Rummagene, which extracts columns of genes from supplementary tables. Genes are given as human symbols even where the study used another organism, and not in the table's order.

Column: Table_1.xlsx-RNA_splicing_pathway_genes-ACIN1
Caption: RRGs, gene coefficients, a scoring formula, and risk group details are provided in the **Supplementary Material**  Click here for additional data file
Genes (214): ALYREF AQR BCAS2 BUD13 BUD31 C9orf78 CACTIN CASC3 CCAR1 CCDC12 CDC40 CDC5L CHERP CRNKL1 CTNNBL1 CWC15 CWC22 CWC25 CWC27 CWF19L2 DDX23 DDX39B DDX41 DDX42 DDX46 DDX5 DHX15 DHX16 DHX35 DHX38 DHX8 DHX9 DNAJC8 EFTUD2 EIF4A3 FAM32A FAM50A FUS GCFC2 GPATCH1 GPKOW GTF2F1 GTF2F2 HNRNPA1 HNRNPA2B1 HNRNPA3 HNRNPC HNRNPD HNRNPF HNRNPH1 HNRNPH2 HNRNPK HNRNPL HNRNPM HNRNPR HNRNPU HSPA8 HTATSF1 IK ISY1 ISY1-RAB43 LENG1 LOC102724594 LSM2 LSM3 LSM4 LSM5 LSM6 LSM7 LSM8 LUC7L3 MAGOH MAGOHB MFAP1 MTREX NCBP1 NCBP2 NKAP NSRP1 PCBP1 PCBP2 PDCD7 PHF5A PLRG1 PNN POLR2A POLR2B POLR2C POLR2D POLR2E POLR2F POLR2G POLR2H POLR2I POLR2J POLR2K POLR2L PPIE PPIG PPIH PPIL1 PPIL2 PPIL3 PPIL4 PPP1R8 PPWD1 PQBP1 PRCC PRKRIP1 PRP4K PRPF18 PRPF19 PRPF3 PRPF31 PRPF38A PRPF4 PRPF40A PRPF6 PRPF8 PTBP1 PUF60 RBM10 RBM17 RBM22 RBM25 RBM39 RBM42 RBM5 RBM7 RBM8A RBMX RBMX2 RNF113A RNPC3 RNPS1 SAP18 SART1 SDE2 SF1 SF3A1 SF3A2 SF3A3 SF3B1 SF3B2 SF3B3 SF3B4 SF3B5 SF3B6 SLU7 SMNDC1 SMU1 SNIP1 SNRNP200 SNRNP25 SNRNP27 SNRNP35 SNRNP40 SNRNP48 SNRNP70 SNRPA SNRPA1 SNRPB SNRPB2 SNRPC SNRPD1 SNRPD2 SNRPD3 SNRPE SNRPF SNRPG SNRPN SNU13 SNURF SNW1 SRRM1 SRRM2 SRRT SRSF1 SRSF10 SRSF11 SRSF12 SRSF2 SRSF3 SRSF4 SRSF5 SRSF6 SRSF7 SRSF8 SRSF9 STEEP1 SUGP1 SYF2 TCERG1 TFIP11 TRA2B TXNL4A U2AF1 U2AF1L4 U2AF2 U2SURP UBL5 UPF3B USP39 WBP11 WBP4 WDR70 XAB2 YBX1 YJU2 ZCRB1 ZMAT2 ZMAT5 ZNF830 ZRSR2

Column: Table_1.xlsx-Coefficients-Gene
Caption: RRGs, gene coefficients, a scoring formula, and risk group details are provided in the **Supplementary Material**  Click here for additional data file
Genes (9): NCBP2 PHF5A POLR2L RBM17 RBM22 SF3A3 SF3B4 TXNL4A UPF3B
